Source: Rummagene, which extracts columns of genes from supplementary tables. Genes are given as human symbols even where the study used another organism, and not in the table's order.

Genes (800): AAK1 AASS ABCA1 ABCA6 ABCA8 ABCA9 ABL1 ABLIM1 ACIN1 ACSL4 ACSM3 ACTA2 ACTB ACTN1 ADAM10 ADAM17 ADAMTS1 ADAMTS16 ADAMTS2 ADCY9 AEBP1 AEBP2 AFDN AFF1 AFF3 AFF4 AGFG1 AGO2 AHCTF1 AHCYL1 AHI1 AK3 AKAP12 AKAP13 AKT3 ALDH7A1 AMBRA1 AMMECR1 ANKRD10 ANKRD11 ANKRD12 ANKRD13C ANKRD17 ANKRD28 ANKRD44 ANTXR1 ANXA5 AOPEP AP3S1 APBB2 APOC1 APOE APOO APP ARHGAP10 ARHGAP32 ARHGAP5 ARHGEF12 ARHGEF3 ARHGEF7 ARID1B ARID5B ARIH1 ARMC9 ARMH3 ARNT ARPC2 ASAP1 ASAP2 ASCC3 ASH1L ASXL1 ATAD2B ATF6 ATP11B ATP11C ATP13A3 ATP1B3 ATP2A2 ATP2C1 ATP6V0A1 ATRX ATXN10 B2M B4GALT1 B4GALT5 BACH2 BAIAP2L1 BANP BAZ1B BAZ2B BCAT1 BCKDHB BCL2 BCL6 BDP1 BEX3 BICC1 BMPR1A BNC2 BNIP3L BRAF BRD4 BRWD1 BSDC1 BTAF1 C11orf96 C1R C1RL C1S C1orf21 C3 C7 CAB39 CACNA2D1 CADPS2 CAMK2D CAMKMT CAMTA1 CANX CAPZB CARMIL1 CASK CBFB CBLB CCNI CCNL1 CCT4 CDC42SE2 CDC73 CDK14 CDK19 CEBPB CEBPD CELF1 CELF2 CEP350 CERS6 CERT1 CHCHD2 CHCHD3 CHD1 CHORDC1 CHRM3 CHSY1 CLASP1 CLK1 CLOCK CMIP CMYA5 CNN3 COG5 COL14A1 COL18A1 COL1A1 COL4A1 COL4A2 COL5A2 COL6A3 COP1 COPA CPEB3 CREB3L2 CREBBP CREBRF CREM CRISPLD2 CSNK1A1 CSPP1 CST3 CTBP2 CTNNA1 CUL1 CUX1 CWF19L2 CYP11A1 DAAM1 DCAF5 DDIT4 DDX10 DENND1A DENND4A DENND5A DGKD DHFR DHRSX DHX15 DIAPH2 DIP2B DLC1 DLGAP1 DNAJA1 DNAJB1 DNAJB6 DNAJC1 DOCK10 DOCK4 DUSP1 DYM DYRK1A EBF1 ECPAS EEF1D EEF2 EFEMP1 EFR3A EIF3H EIF4G3 ELF1 ELF2 ELL2 ELOVL5 EMSY ENAH ENOX1 EPS8 ERBIN ERC1 ERGIC1 ESYT2 ETNK1 ETV6 EVA1C EVI5 FAM120A FAM193A FBXO21 FBXO42 FBXW7 FDX1 FER FGF7 FGFR1 FKBP5 FLRT2 FN1 FNDC3A FNDC3B FOSL2 FOXK2 FOXO1 FOXO3 FOXP1 FRYL FSTL1 FXR1 FYN G3BP1 GAB1 GALNT17 GALNT2 GAPDH GASK1B GATA6 GBE1 GHR GJA1 GLG1 GLIS3 GLUL GNA12 GNAQ GNAS GNB1 GNG12 GOLGA4 GOLPH3 GPBP1 GPC6 GPHN GRAMD2B GREB1 GRK5 GSK3B GTF2I H2AC6 HBB HBP1 HDAC4 HELZ HERC2 HERC4 HIBCH HIF1A HIPK3 HIVEP1 HIVEP2 HLA-A HMBOX1 HNRNPA3 HNRNPU HS6ST2 HSD17B12 HSP90AA1 HSP90AB1 HSPA1B HSPA4 HSPA9 HSPB1 HSPD1 HSPH1 HUWE1 IFITM3 IGF2R IGFBP4 IGFBP7 IL6ST INO80D INSR INTS6 IRS1 ITCH ITGB1 ITPR1 ITSN2 JAK2 JAM3 JARID2 JAZF1 JMJD1C JMY JUNB JUND KANK1 KANSL1 KAT6A KCND2 KCNT2 KDM2A KDM4B KDM4C KDM5A KDM6A KHDRBS1 KIAA0232 KIF5B KLF3 KLF6 KLF9 KMT2A KMT2C KMT2E KTN1 LAMA2 LAMB1 LAPTM4A LARGE1 LARP4 LDLRAD3 LEMD3 LHFPL2 LHFPL6 LIFR LIMS1 LINGO1 LMBR1 LONRF2 LPIN1 LPP LRP4 LRRC37A3 LSAMP LSM14A LUM MACF1 MAGI1 MAGI3 MAMDC2 MAML2 MAN1A1 MAN1A2 MAN2A1 MAP2K4 MAP3K20 MAP3K5 MAP4K3 MAPK1 MAPK10 MARCHF6 MARK3 MBNL1 MBNL2 MBOAT2 MCC MCU MECP2 MED13 MED13L MEIS1 MEIS2 MGAT5 MGP MIB1 MID1 MITF MKLN1 MNAT1 MOB3B MORC3 MORF4L1 MORF4L2 MPDZ MPZL1 MRPS6 MRTFA MSRB3 MT-ATP6 MT-CO1 MT-CO2 MT-CO3 MT-CYB MT-ND1 MT-ND2 MT-ND3 MT-ND4 MT-ND4L MT-ND5 MTHFD1L MTMR3 MTUS1 MXI1 MYH9 MYL6 MYL9 MYO1E NAA16 NAA50 NAMPT NBEAL1 NBL1 NCAM1 NCKAP1 NCOA1 NCOA2 NCOA3 NDRG1 NDUFAF2 NEDD4L NEGR1 NF1 NFAT5 NFATC3 NFIA NFIX NFKB1 NID1 NIPBL NLGN1 NLGN4X NOP58 NOVA1 NPEPPS NR2C2 NR4A1 NRF1 NT5C2 NUCKS1 NUFIP2 NUP153 NUP98 NXN OOEP OSBPL1A OSBPL8 OSBPL9 OSMR P4HA1 PABIR3 PABPC1 PACS1 PAFAH1B1 PAPOLA PAPSS2 PARD3 PARD3B PBX1 PBX3 PCBP2 PCGF5 PDE10A PDE7B PDGFD PDK4 PDLIM5 PDS5A PDS5B PDXDC1 PDZRN4 PEAK1 PHF20 PI4KA PIAS1 PICALM PIK3CA PIK3R1 PIP5K1A PITPNB PITPNC1 PKDCC PKP4 PLA2G5 PLAGL1 PLCG2 PLCL1 PLCXD3 PLEKHA7 PLOD2 PLSCR1 PLSCR4 PLXNA4 PNRC1 PODN PPARG PPM1B PPP1CB PPP2R2A PPP2R2D PPP2R5E PPP3CA PPP4R2 PPP6R3 PRDM6 PRELID2 PRICKLE2 PRIM2 PRKAR1A PRKAR2A PRKD1 PRKG1 PRP4K PRPS2 PRRC2C PSAP PSD3 PSME4 PSPC1 PTGES3 PTGIS PTMS PTPN12 PTPN14 PTPRG PTPRK PTPRM PWWP3B PXDN QKI QSER1 RAB1A RAB2A RAB31 RAB8B RAC1 RAD21 RAD23B RAD51B RALGAPA1 RALGPS2 RANBP2 RANBP9 RAP1A RAP1B RAPGEF2 RASAL2 RASGEF1B RASSF8 RB1 RB1CC1 RBMS1 RBP1 RCOR1 RERG RESF1 REV3L RFTN1 RFX3 RHBDD1 RHEB RHOA RHOBTB3 RLF RNF145 RNF217 RNGTT ROCK1 ROCK2 ROR2 RSBN1L RSF1 RSU1 RTN4 RYBP S100A6 SAMHD1 SARAF SCARB2 SCLT1 SDC2 SEC24B SEC24D SEM1 SEMA6A SEPTIN11 SEPTIN7 SERF2 SERPINH1 SESN1 SESN3 SETBP1 SF1 SFT2D2 SGK1 SGMS1 SH3BP5 SH3PXD2B SH3RF1 SHOC2 SIK2 SIK3 SIMC1 SKI SLC12A2 SLC24A3 SLC25A17 SLC25A37 SLC26A3 SLC38A2 SLC7A2 SLC7A8 SLC9A9 SLCO3A1 SLIT3 SMAD5 SMARCA1 SMC5 SMCHD1 SMG1 SMURF1 SNAP23 SND1 SNX25 SNX3 SNX9 SOCS5 SORBS1 SOS1 SPAG9 SPARC SPART SPATA6 SPATS2L SPEN SPIDR SPIRE1 SPRED2 SPTBN1 SQSTM1 SREBF2 SRGAP1 SRPK2 SSH2 ST13 ST3GAL4 ST7 STAG1 STAR STAT3 STAT5B STIM1 STIP1 STK3 STRN3 STX18 SUZ12 SYNE2 TACC1 TAFA2 TAGLN TANC1 TAOK1 TAOK3 TASOR TASOR2 TAX1BP1 TBC1D15 TBC1D2B TBC1D5 TBL1XR1 TCAF1 TCEAL4 TCEAL9 TCF12 TCF7L2 TEAD1 TENT4B TENT5A TGFBR3 THOC2 TIAM2 TIMP1 TIMP2 TJP1 TLK2 TLN2 TMBIM6 TMED10 TMEM135 TMEM165 TMEM245 TMOD1 TMSB10 TMSB4X TMTC1 TNKS TOP1 TPM4 TPST1 TRA2B TRHDE TRIO TSC22D1 TSC22D2 TSHZ1 TSHZ2 TTC28 TULP4 TUSC3 TUT4 TWIST2 TXNIP TXNRD1 TYW1 UBA2 UBAP1 UBC UBE2B UBE2D2 UBE2D3 UBE2H UBE2K UBE2R2 UBE3C UBL3 UBR4 UBR5 UNC5C USP15 USP22 USP25 USP32 USP34 USP37 UST UVRAG VAPA VCL VMP1 VPS13B VPS13D WAC WDFY2 WDFY3 WDR26 WIPF3 WNK1 WWC2 WWC3 WWP1 WWTR1 XPO1 XPO5 XPR1 XRN2 YBX3 YTHDC1 YTHDC2 YWHAQ ZBTB16 ZBTB44 ZCCHC7 ZDBF2 ZEB1 ZFAND3 ZFAND5 ZFAND6 ZFC3H1 ZFP36L1 ZFP36L2 ZHX2 ZMYM2 ZMYM4 ZMYND11 ZNF331 ZNF451 ZNF462 ZNF516 ZNF638 ZNF90 ZRANB1 ZSWIM6
Column: ACEL-25-e70288-s001.xlsx-Middle_vs_Young_down_DEG-SC_DCN

Genes (431): ABCA5 ACER3 ACIN1 ACSL4 ACSM3 ACTB ADAM9 ADAMTS6 ADM AFF2 AFF4 AK4 ALCAM AMBRA1 ANK3 ANKRD55 AOPEP APBB2 APOC1 APOE APOO APP ARHGEF6 ARL17B ASAP1 ATP11A ATP2C1 ATRNL1 ATRX AUTS2 BAIAP2L1 BASP1 BMP2K BNIP3L C11orf96 CACNA1D CACNA2D1 CACNB4 CACUL1 CADM1 CAMTA1 CARMIL1 CASR CCDC200 CCN5 CD47 CD99 CDH12 CDH2 CEACAM21 CEBPD CENATAC CERT1 CHCHD3 CHD7 CHORDC1 CHSY3 CITED2 CMTM4 CMTM6 CMTM8 CNOT2 COBL COL19A1 CPEB4 CRACD CSGALNACT1 CSGALNACT2 CSMD1 CSMD3 CTNNB1 CWF19L2 CYP11A1 CYP19A1 CYTH3 DACH2 DARS1 DCLK1 DCUN1D1 DDIT4 DERA DHCR24 DHFR DIAPH3 DISC1 DOCK10 DOCK8 DOK5 DOP1A DPP10 DST DUSP1 DUSP16 EIF4G3 ELOVL5 ENAH ENO1 EPB41L2 EPDR1 EPHX1 EPS8 ERBB4 ERMP1 ETNK1 ETV6 EXOC2 EZH2 FAM168A FANK1 FBXO30 FBXO34 FDX1 FHIT FHOD3 FKBP4 FN1 FOSL2 FOXO1 FOXP1 FOXP2 FRYL FSCN1 FST FXR1 GABPB1 GALNT2 GASK1B GCLC GJA1 GLDN GNAS GPC6 GPR137C GPR75-ASB3 GPX3 GRAMD1B GRB14 GREB1L GRID2 GRIK2 GRIP1 GSTA1 GSTA4 HECW2 HELZ HIF1A HMBOX1 HMGA2 HMGCR HS3ST3A1 HS6ST1 HSD17B1 HSD17B12 HSD3B2 HSPA1B HSPA4 HSPB1 HSPE1-MOB4 HSPG2 HSPH1 HUWE1 ID3 IGF1R IGFBP7 IGSF11 IL6ST ILRUN INHBB INO80D INSR IRS1 ITPR1 ITPR2 JAKMIP2 JUND KANSL1 KCNQ1 KDM3A KDM5A KDM7A KIDINS220 KIF21A KTN1 LARP4 LCMT1 LCOR LEPR LEPROTL1 LIMS1 LINGO1 LINGO2 LPIN2 LPP LRP4 LRRC37A3 MAGI1 MAML2 MAN2A1 MAP3K15 MAP3K5 MAP7 MAZ MBOAT2 MCPH1 ME2 MECOM METAP2 MEX3B MFAP3L MFHAS1 MGAT5 MGST1 MIB1 MPDZ MRPS6 MRTFA MRTFB MT-ATP6 MT-CO1 MT-CO2 MT-CO3 MT-CYB MT-ND1 MT-ND2 MT-ND3 MT-ND4 MT-ND4L MT-ND5 MTMR2 MYH9 MYL6 MYO6 MYO9A MYRIP NAV2 NDFIP1 NELL2 NF1 NFIL3 NLK NPAS2 NPNT NPR3 NR5A1 NR5A2 NR6A1 NREP NRIP1 NUCB1 NUP210 NXPE3 OOEP OPHN1 OSBPL1A OXSR1 P3H2 P4HA1 PACS1 PAM PARP8 PBX1 PDE4DIP PDE7B PDK1 PDLIM5 PDS5B PFN1 PGK1 PHEX PIK3R1 PKM PLAAT3 PLCB1 PLCB4 PLCG2 PLEKHA7 PLEKHM3 PPARG PPHLN1 PPP1R12B PRKAR1A PRKCA PRKD1 PRLR PSD3 PSME4 PTBP3 PTPN9 PTPRG PTS QKI RAB31 RALGAPA2 RALGPS2 RANGAP1 RAPGEF2 RAPGEF4 RASGEF1B RBAK-RBAKDN RBBP6 RBIS RBP1 RBPJ RCC2 RDX RELCH RESF1 REXO5 RIMS2 RLF RMDN2 RNF144A RNF19A RO60 RPGR RUNX1 RUNX2 S100A11 S100A13 S100A16 SAMD3 SAMD5 SAMTOR SAT1 SCD SCN9A SDCBP SEM1 SEMA3A SEPTIN10 SEPTIN11 SEPTIN7 SERF2 SFXN5 SGMS1 SGPL1 SIK3 SIPA1L1 SKIL SLC1A3 SLC26A3 SLC46A3 SMAD3 SMAD9 SNAP23 SNX3 SOCS5 SORBS2 SOX4 SPATS2 SPHKAP SRPK2 SRPX ST7 ST8SIA1 STEAP1B STIP1 STK17B STK4 STPG2 SUPT3H SUSD1 SYNE2 TAFA2 TAFA5 TANC1 TASOR TASOR2 TBC1D32 TCAF1 TCEAL9 TENM3 TES TFPI TGFBR3 TIMM23B TIMP1 TJP1 TLE5 TMEM108 TMEM135 TMEM150C TMEM200A TMEM229B TMEM45A TMEM65 TMSB10 TPST1 TPTEP2-CSNK1E TSC22D1 TSHZ2 TSPAN12 TTC39C TULP4 TXNRD1 UBB UBE2E2 UBE2H UGCG ULK4 UNC5C USP32 USP39 USP6NL VAPA VCAN VEGFA VIM VPS8 WASHC1 WDR44 WNK3 WWC2 XKR6 XYLT1 YAF2 YAP1 YPEL2 YTHDC2 ZBTB38 ZFAND3 ZFP36L2 ZNF117 ZNF148 ZNF292 ZNF358 ZNF451 ZNF638 ZNF761 ZNF875 ZNF90
Column: ACEL-25-e70288-s001.xlsx-Middle_vs_Young_down_DEG-GC_ACOXL

Genes (297): AATF ABCA5 ABCA9 ACTR3 ADAMTS6 ADIPOR2 AFF2 AHI1 ALCAM ALDH3A2 AMBRA1 ANKRD30BL ANKRD55 ANXA5 AOPEP APBB2 APOC1 APOE APOO APPL2 AREG ARHGAP24 ARHGEF26 ARHGEF28 ASAP1 ATP2C1 ATP5F1C ATP5MG ATRNL1 AVPI1 B4GALT1 BAIAP2L1 BBLN BEX3 BTC C11orf96 C1orf141 CACNA2D1 CAT CCDC200 CCDC69 CCN5 CDH2 CEACAM1 CEBPB CERT1 CFAP44 CHCHD3 CHD7 CHST11 CHST7 CHSY3 CMTM8 COL19A1 COL4A1 COL4A2 CPEB4 CREBZF CSMD3 CSRNP3 CTNNAL1 CTNNB1 CYB5R3 CYP11A1 DCAF8L2 DDIT4 DDX50 DERA DHCR24 DMXL1 DNAH14 DNAJC1 DOK5 DPYSL3 DUSP1 ELOVL5 ENAH EPHX1 ERBIN ERMP1 FAM120B FAM163A FBXW11 FCHSD2 FDX1 FDXR FHOD3 FLRT2 FRMD6 FRYL FTH1 GALNT2 GAPDH GASK1B GCLC GJA1 GLDN GPAT3 GPATCH2 GPC6 GPCPD1 GPR75-ASB3 GRAMD1B GRHPR GRID2 GRK5 GSTA1 GSTA4 GXYLT2 HECW2 HERC2 HIF1A HLA-C HMCN1 HMGCR HMGCS1 HSD11B1 HSD17B12 HSD3B2 HSPG2 IGFBP7 IL6ST INHA IP6K2 IRS1 ITGA2 ITPR1 JAKMIP2 JCAD KCNQ1 KDM3A KIF21A KLHL4 KSR1 KTN1 L3MBTL4 LAMA1 LDLR LEPROTL1 LGR4 LINGO1 LRATD1 LRP4 LRRC1 MAP3K13 MAP3K5 MAPK4 MAPK8 MBOAT7 MECOM METAP2 MFHAS1 MGST1 MPHOSPH6 MRO MRPS22 MRTFA MRTFB MSI2 MT-CO1 MT-ND3 MT2A MTARC2 MYH10 MYL12A MYL6 NBAS NCAM2 NEBL NLK NME3 NPR3 NR5A2 OLA1 OOEP ORMDL1 OSBPL6 OST4 P3H2 PAM PARG PARP4 PCLO PCNX1 PCSK6 PDE7B PDLIM5 PEBP1 PGAP6 PHEX PLAGL1 PLGRKT PLXDC2 PPIE PRKAR1A PRKAR2B PRKD1 PSD3 PSTPIP2 PTBP3 PTPN9 PTPRG PTS PWWP2A RAB20 RAB28 RAB31 RANBP17 RAPGEF4 RASA2 RBP1 RCHY1 RDX RELCH RGN RICTOR RIMS2 RLN2 RMDN2 RNF19A RUNX1 RUNX2 S100A11 S100A13 S100A16 S100A6 SARAF SAT1 SCAP SCARB1 SCD5 SCN9A SEMA3A SEPTIN7 SERF2 SIK3 SIMC1 SIPA1L1 SLC1A3 SLC25A37 SLC26A2 SLC46A3 SLC47A1 SLC9A7 SMARCA1 SMCO4 SORBS2 SPAG16 SPHKAP SPPL2A SRSF10 ST8SIA1 STAR STON1-GTF2A1L STPG2 SUPT20H SUPT3H SUSD4 TAFA2 TASOR TASOR2 TBC1D5 TBCK TBL1X TCAF1 TENM3 TENT2 TFPI TIMM23B TIMP1 TJP1 TMSB10 TRIM73 TRUB1 TSHZ2 TSPAN12 TXN2 TXNRD1 ULK4 UNC5C UQCRC2 USP15 USP6NL VEGFA VEZT WASF1 WASHC1 WDR11 WDR44 XPO5 XRCC5 XYLT1 YBX1 YBX3 ZC3H12C ZFAND5 ZNF680
Column: ACEL-25-e70288-s001.xlsx-Middle_vs_Young_down_DEG-GC_CYP19A1

Genes (971): AASDH ABCA1 ABCA9 ABCC1 ABHD3 ABI1 ABI2 ACIN1 ACSL3 ACSL4 ACTB ACTR3 ACVR1B ADAM10 ADAM23 ADAM32 ADAM9 ADAMTS12 ADCY3 ADCY7 ADGRL2 ADNP AEBP2 AFF4 AGFG1 AGL AGTPBP1 AHI1 AKAP10 AKAP7 ALG13 ALPK1 ALS2 AMBRA1 AMFR ANAPC1 ANAPC10 ANKIB1 ANKRD10 ANKRD13C ANKRD13D ANKRD17 ANKRD50 ANKRD55 ANPEP ANXA5 ANXA6 AOPEP APBB2 APOC1 APOE APOO APP APTX AQR ARHGAP18 ARHGAP24 ARHGAP28 ARHGAP5 ARHGEF12 ARHGEF26 ARID5B ARL15 ARL17B ARNT ARRDC3 ARX ASAP1 ASCC3 ASPA ASPH ATF2 ATG5 ATP10D ATP11B ATP2B1 ATP2C1 ATP5F1C ATP5F1E ATP5MC2 ATP6V1C1 ATP6V1G1 ATR ATRNL1 ATRX ATXN2L B2M B4GALT5 BACE2 BAG3 BAIAP2L1 BANP BAZ2B BBX BCAS3 BDP1 BEX3 BMPR1A BNIP3 BPNT2 BRWD1 BRWD3 BTBD3 BTG1 C11orf96 C1R C7 CAB39 CACNA1D CACNA2D1 CACUL1 CACYBP CADPS2 CALM1 CAMK2D CAMKMT CAMSAP2 CAMTA1 CAPRIN1 CARMIL1 CASK CCBE1 CCDC126 CCDC200 CCDC6 CCDC69 CCDC88A CCN5 CCNI CCNT2 CCT3 CCT4 CCT5 CD2AP CD55 CD99 CDC27 CDC73 CDIN1 CDK17 CDK6 CDK8 CEBPB CEBPD CELF1 CEP126 CEP135 CEP170 CEP192 CEP290 CEP350 CEPT1 CERS6 CERT1 CFAP20DC CFL1 CHCHD3 CHD1 CHD3 CHORDC1 CHST11 CITED2 CLASP1 CLCN3 CLIP4 CLK4 CLOCK CNN3 CNOT2 CNOT6L COL11A1 COL15A1 COL19A1 COL27A1 COL3A1 COL4A5 COP1 COPA COX6C CPEB2 CPEB3 CPEB4 CPSF6 CRACD CROCC CRPPA CRYBG3 CSAD CSMD1 CSNK1A1 CSRNP3 CST3 CTNNAL1 CTNNB1 CWF19L2 CYB5A CYP17A1 CYP39A1 DAP3 DAPK3 DARS1 DCAF10 DCAF5 DCAF6 DCLK1 DCUN1D1 DDHD1 DDIT4 DDX18 DEK DENND4A DENND5A DERA DHFR DHX29 DIP2B DISC1 DLC1 DLG1 DMXL2 DNAJA1 DNAJB1 DNAJB6 DNAJC13 DNAJC5 DOCK4 DOP1A DPP4 DPY19L2 DTWD1 DUSP1 DYNLL1 DYRK1A EBPL ECHDC1 EDEM3 EEF2 EEIG2 EFEMP1 EFR3A EID1 EIF3E EIF3H EIF3L EIF4E EIF4G3 EIF5B ELMO1 ELOVL5 ELP1 ENAH ENC1 ENO1 ENOX1 ENY2 EPS8 EPSTI1 ERBIN ERCC6L2 ESF1 ETNK1 ETS1 ETV6 EVI5 EXOC1 EXOC5 EXOC6 FAM120A FAM135A FAM13A FAM185A FANCL FANK1 FASTKD1 FAT3 FBXL5 FBXO42 FBXW7 FDX1 FER FHIT FHOD3 FKBP10 FNDC3B FOSL2 FOXP2 FRMD3 FRMPD4 FRRS1 FRYL FSTL1 FTH1 FUBP1 FUT8 FXR1 G2E3 GABPB1 GAPDH GAS6 GASK1B GBE1 GCFC2 GHR GIPC2 GJA1 GKAP1 GLMN GLS GMPS GNG12 GOLPH3 GPATCH2 GPBP1 GPBP1L1 GPHN GPI GREB1L GRID2 GRK4 GRSF1 GSK3B GSTA4 GTF2E2 GTF2I GTF3C3 GULP1 H2AC6 HACE1 HBS1L HELZ HERC2 HERC4 HEXD HHIP HIBCH HIF1A HIKESHI HIPK1 HLA-A HLA-B HMBOX1 HMG20A HMGN3 HNRNPK HNRNPLL HNRNPU HP1BP3 HPRT1 HSD17B12 HSD17B4 HSD17B6 HSD3B2 HSP90AB1 HSPA12A HSPA1B HSPA4 HSPA4L HSPA9 HSPB1 HSPD1 HSPE1-MOB4 HSPH1 HUWE1 HYCC2 IFRD1 IGF2R IGFBP7 IL6ST ILRUN INO80D INSL3 INSR INTS6 INTS7 INTS9 INTU IP6K2 IPO11 IPO8 IQGAP2 IRS1 ITFG1 ITGA1 ITGA6 ITGB1 ITPRID2 IWS1 JAG1 JAM3 KALRN KANSL1 KAT6A KATNAL1 KATNAL2 KCND2 KCNIP4 KCNMA1 KCNQ1 KCTD3 KCTD8 KDM2A KDM3A KDM4C KDM5A KDSR KHDRBS1 KIAA0825 KIF2A KIF5B KLF6 KLHL4 KLHL5 KMT2C KPNA5 KPNB1 KTN1 LAMB1 LAPTM4A LARP4 LARP4B LCLAT1 LDHB LEMD3 LEPR LINGO1 LMAN1 LMBR1 LPGAT1 LRBA LRCH1 LRP4 LRPPRC LRRC37A3 LRRC58 LUZP1 LYN LYPLA1 MACROD2 MAGI1 MAGI3 MAMLD1 MAN1A2 MAP2K4 MAP2K5 MAP4K3 MAP7 MAPK1 MAPK1IP1L MARCHF6 MARK3 MATN2 MBD5 MBNL1 MBNL3 MBOAT7 MBTD1 MCPH1 MCU MDM4 ME1 ME2 MECOM MED13 MED13L MERTK METTL15 METTL8 MGAT5 MGST1 MIA3 MIB1 MICU1 MICU3 MID1 MIER1 MIMS1 MKLN1 MLH3 MLLT10 MLLT3 MMP16 MOB1B MORF4L2 MPDZ MRPS6 MRTFA MRTFB MT-ATP6 MT-CO1 MT-CO2 MT-CO3 MT-CYB MT-ND1 MT-ND2 MT-ND3 MT-ND4 MT-ND4L MT-ND5 MT2A MTARC2 MTCH1 MTHFD2L MTREX MTX2 MYL12A MYL12B MYL6 MYO1B NAA16 NAA38 NAA50 NAALAD2 NADK NADK2 NAIP NAV2 NBAS NBDY NBEAL1 NBPF1 NCKAP1 NCLN NCOA7 NDFIP2 NEBL NECTIN2 NECTIN3 NEDD4 NEDD4L NEK10 NEK7 NETO2 NF1 NFAT5 NFE2L2 NFKB1 NIPBL NLK NOL8 NOP56 NOP58 NOVA1 NOX5 NPAS2 NPEPPS NPIPB5 NPTN NR5A1 NR6A1 NREP NRIP1 NRP1 NSF NSMAF NT5DC1 NUCB1 NUDT9 NUFIP2 NUP153 NUP58 NXN NXPE3 OAF OCIAD1 OLA1 OOEP OPA1 OPTN OSBP OSBPL1A OSBPL3 OSMR OXSR1 P3H2 P4HA1 PABIR2 PABPC1 PAK3 PALMD PANK3 PAPOLA PAPSS2 PARG PARP14 PBX1 PCID2 PCSK6 PDHX PDIA6 PDPK1 PDPR PDS5A PDS5B PDZD8 PDZRN4 PEAK1 PEBP1 PGK1 PGRMC1 PHACTR2 PIAS2 PIEZO2 PIK3C3 PIK3CA PIKFYVE PIP5K1A PIR PITPNB PKDCC PKN2 PLAGL1 PLCG2 PLEKHA7 PLOD1 PLOD2 PLSCR4 PMS1 PNRC1 POLK POR PPA2 PPHLN1 PPIG PPM1H PPME1 PPP2R2A PPP2R5A PPP2R5E PPP3CA PPP4R2 PPP6R3 PPWD1 PRDM6 PRDX6 PRELID2 PREPL PRKAR1A PRKAR2B PRKD1 PRMT3 PRP4K PRR14L PRRC2C PRSS23 PSAP PSD3 PSMD11 PSMD14 PSME4 PSPC1 PTAR1 PTBP2 PTCH2 PTGES3 PTMS PTPN14 PTPN20 PTPN4 PTPRK PUS7 PWWP3B PXK QKI RAB14 RAB18 RAB21 RAB28 RAB30 RAB31 RAB3GAP1 RAD23B RANBP17 RANGAP1 RAP1A RAP1GDS1 RAPGEF4 RASGEF1B RB1 RB1CC1 RBAK-RBAKDN RBBP6 RBM14-RBM4 RC3H1 RCBTB1 RCC2 RCOR1 REEP3 RELCH REPS2 RERG RESF1 REXO5 RFX3 RHEB RHOA RIF1 RLF RMDN2 RMND5A RNF10 RNF144A RNF145 RNF150 RNF152 RNGTT RNMT RNPC3 ROBO1 ROBO2 ROCK1 RSBN1L RSF1 RYBP S100A13 S100A16 S100A6 SACM1L SAMD3 SAMD5 SAMTOR SARAF SAT2 SCAF11 SCAF4 SCAI SCFD2 SCLT1 SDCBP SEC24B SEC24D SEC62 SEC63 SELENOP SEM1 SEMA3A SEPTIN7 SEPTIN9 SERF2 SERPINH1 SESN3 SETD2 SF1 SFMBT2 SFXN1 SFXN5 SGPL1 SH3GL3 SH3KBP1 SH3PXD2B SHOC1 SHQ1 SIMC1 SIPA1L1 SIRAL2 SLC16A7 SLC23A2 SLC25A37 SLC26A3 SLC2A13 SLC2A3 SLC30A7 SLC35F5 SLC38A2 SLC4A7 SLC71A2 SLX4IP SMAP1 SMARCAD1 SMC4 SMC6 SMG1 SMYD3 SNAP23 SNAPC3 SNTB1 SNX13 SNX24 SNX25 SNX3 SOAT1 SOCS5 SOD1 SORBS2 SPAG16 SPARC SPATS2 SPEN SRSF10 SRSF9 ST13 ST7 STAM STAM2 STARD13 STAT3 STEAP1B STIM2 STIP1 STK3 STK4 STON1-GTF2A1L STPG2 STRAP STRN3 STX12 SUGT1 SULF2 SUPT20H SUSD4 SUZ12 TAB3 TAGLN TANC1 TANC2 TANK TAOK3 TAPT1 TASOR TASOR2 TAX1BP1 TBC1D19 TBC1D32 TBC1D5 TBCK TBL1XR1 TBX3 TCAF1 TCEAL9 TCERG1 TCF4 TENT4B TET2 TFG TGFBR3 THOC2 THSD4 THUMPD2 TIAL1 TIAM1 TIMM23B TIMP1 TJP1 TLE1 TLE5 TLK2 TMBIM6 TMEM106B TMEM123 TMEM131 TMEM135 TMEM165 TMEM181 TMEM245 TMEM248 TMEM87B TMSB10 TMTC1 TNFAIP3 TNIK TNKS TOM1L2 TOP1 TPI1 TPM4 TRAK2 TRAM2 TRIM26 TRIQK TRUB1 TSC22D2 TSGA10 TSHZ1 TSHZ2 TSPAN3 TTBK2 TULP4 TWIST2 TXNL1 TXNRD1 UBA1 UBA2 UBA6 UBAP2 UBB UBC UBE2B UBE2D3 UBE2G2 UBE2H UBL3 UBQLN1 UBR1 UBR5 UBXN7 UGCG UGGT2 UGP2 USP32 USP33 USP34 USP39 USP47 USP53 USPL1 UST UVSSA VAPA VCAM1 VIM VPS13A VPS13B VPS13C VPS41 VPS54 VPS8 VWA8 WAC WASHC1 WDFY2 WDR26 WDR35 WDR41 WDR7 WIPF3 WNK3 WWC2 XPO1 XPO5 XPR1 YAF2 YARS1 YBX3 YPEL2 YTHDC1 YTHDF3 YWHAG YY1 ZC3H12C ZC3H13 ZC3H7B ZC3HAV1 ZCCHC7 ZDBF2 ZFAND3 ZFC3H1 ZFP36L1 ZFP36L2 ZFYVE28 ZMYM2 ZMYM3 ZMYM4 ZNF100 ZNF107 ZNF133 ZNF292 ZNF429 ZNF451 ZNF518A ZNF608 ZNF638 ZNF652 ZNF680 ZNF736 ZNF761 ZNF765 ZNF800 ZNF875 ZNF90 ZNF91 ZNHIT6 ZSWIM6
Column: ACEL-25-e70288-s001.xlsx-Middle_vs_Young_down_DEG-TC_STAR

Genes (664): A2M AAK1 ABCG1 ABHD3 ABLIM1 ACER2 ACSL4 ACTB ACTN1 ACTN4 ADAM10 ADAM9 ADAMTS9 ADGRG6 ADGRL2 ADGRL4 AEBP2 AFDN AFF1 AFF4 AGO2 AGPAT5 AHCTF1 AHSA1 AKAP12 AKT3 AMBRA1 AMOTL1 ANGPT2 ANKRD10 ANKRD12 ANKRD17 ANO2 AOPEP APOE APOO APP AQP1 ARAP2 ARAP3 ARHGAP17 ARHGAP26 ARHGAP29 ARHGAP5 ARHGEF12 ARHGEF7 ARID4B ARID5B ARL17B ARPC2 ASAP1 ASAP2 ATF2 ATF6 ATP11A ATP11C ATP1B3 ATP2C1 ATRX AZIN1 B4GALT5 BACE2 BAG3 BAIAP2L1 BANP BAZ2B BEX3 BIRC6 BMERB1 BMP2K BMPR2 BNIP2 BRWD1 BTG1 C17orf67 CACYBP CADPS2 CALCRL CAMTA1 CAPZA2 CAVIN2 CBL CBLB CCDC50 CCN2 CCNG2 CCNY CCT3 CCT4 CD55 CD93 CDH5 CDK17 CEBPD CEP350 CERS6 CERT1 CFAP161 CFLAR CHCHD3 CHD1 CHD7 CHIC2 CHORDC1 CHSY1 CLASP1 CLDN5 CLEC1A CLEC2B CLIC2 CLIC4 CLIP2 CLK1 CMIP CNKSR3 CNN3 CNOT2 CNOT6L CNST CNTNAP3B COL19A1 COL4A1 COL4A2 COP1 COPA CORO1C CPNE8 CREBRF CREM CRIM1 CSGALNACT1 CSMD1 CSNK1A1 CSNK1G3 CST3 CTTNBP2 CTTNBP2NL CWF19L2 CYTH1 DACH1 DEK DENND3 DENND4A DENND5A DGKE DGKH DHFR DIP2B DIPK2B DNAJA1 DNAJA4 DNAJB1 DNAJB6 DOCK1 DOCK4 DOCK9 DUSP1 DYRK1A DYSF EFNB2 EGFL7 EGLN1 EIF4E EIF4G3 ELF2 ELK4 ELMO1 ELOVL5 EMSY EPAS1 EPB41L4A ERBIN ERG ETNK1 ETS1 ETS2 EXOC5 EXOC6 FAM219A FAM241A FANCL FCHO2 FGD5 FGFR1 FGFR1OP2 FLI1 FLT1 FMNL2 FNBP1L FNDC3B FOSL2 FOXP1 FRYL FSTL1 FXR1 FYN FZD4 G3BP1 GABPB1 GALNT15 GALNT18 GAPDH GARRE1 GASK1B GBE1 GIPC2 GJA1 GKAP1 GLS GNAI2 GNAQ GNAS GNB1 GOLPH3 GPBP1 GPHN GPX3 GRB10 GRK5 HACE1 HBP1 HERC2 HERC4 HIBCH HIF1A HIPK3 HIVEP2 HK1 HLA-E HMBOX1 HNRNPU HP1BP3 HSD17B11 HSD17B12 HSP90AA1 HSP90AB1 HSPA1A HSPA1B HSPA4 HSPA4L HSPA6 HSPA9 HSPB1 HSPD1 HSPE1-MOB4 HSPH1 IFI16 IFITM2 IFRD1 IGFBP4 IL3RA IL4R IL6ST INO80D INPP5D INSR INTS6 IQCJ-SCHIP1 IRAK3 IRF2BP2 ITGA5 ITGA6 ITGAV ITGB1 ITM2B ITPRID2 ITPRIP ITSN2 IVNS1ABP IWS1 JAM3 JMJD1C JUND KANSL1 KAT6A KCNQ1 KCTD12 KDM4C KDM5A KDM6A KDR KHDRBS1 KIAA1549 KIF13B KLF6 KLF7 KLHL2 KMT2C KMT2E KTN1 LAMA5 LARP4 LATS2 LDB2 LDLRAD4 LEPR LHFPL6 LIMCH1 LIMS1 LINGO1 LMBR1 LPCAT2 LRCH1 LRRC37A3 LYST MACF1 MAGI1 MAGI3 MAN1A1 MAP1LC3B MAPK1IP1L MARCHF3 MARCHF6 MARCKS MARK3 MBNL1 MBOAT7 MCF2L MCTP1 MCU MECOM MED13 MED13L MEF2C MERTK MGAT4A MIB1 MID1 MKLN1 MLKL MMP16 MPDZ MRC1 MRPS6 MRTFA MRTFB MSN MT-ATP6 MT-CO1 MT-CO2 MT-CO3 MT-CYB MT-ND1 MT-ND2 MT-ND3 MT-ND4 MT-ND4L MT-ND5 MTMR10 MYCBP2 MYH9 MYL6 MYO1E MYOF NAA16 NAA50 NAMPT NBDY NBEAL1 NCKAP1 NCOA7 NDRG1 NDST1 NECTIN2 NEDD4 NEDD4L NEDD9 NEURL1B NFAT5 NFATC3 NFIB NFKBIA NID1 NIPBL NKTR NLK NNMT NOP58 NOTCH4 NOX4 NPAS2 NREP NRIP1 NSD2 NT5C2 NUCB1 NUDC NUFIP2 NXN OOEP OPA1 OSBPL1A OSMR P4HA1 P4HA2 PABPC1 PACS1 PALMD PAPOLA PARP9 PARVB PCDH17 PCF11 PDE10A PDE2A PDE3A PDE4B PDE4D PDE7B PDE8A PDIA6 PDLIM1 PDLIM5 PDS5A PDS5B PECAM1 PELI1 PGK1 PGS1 PHF10 PHIP PIAS1 PICALM PIK3C2A PIK3CA PIKFYVE PIP5K1C PITPNB PITPNC1 PKN2 PKP4 PLCB1 PLCB4 PLCG2 PLCXD3 PLEKHA1 PLEKHA7 PLEKHG1 PLOD2 PLS3 PLSCR1 PLSCR4 PPM1F PPP2R1B PPP2R2A PPP2R5A PPP3CA PPP4R2 PPP6R3 PREP PREX2 PRKAR1A PRKCH PRKD1 PRKD2 PRRC2C PSAP PTBP3 PTGES3 PTK2 PTMS PTPN12 PTPN14 PTPRE PTPRK PTPRM PXN QKI RAB21 RAB3GAP1 RAC1 RAI14 RALGAPA2 RANGAP1 RAP1B RAPGEF1 RAPGEF2 RAPGEF4 RAPGEF5 RASAL2 RASGEF1B RASGRP3 RASIP1 RBMS2 REEP3 REL RELCH RESF1 RFX3 RGL1 RGS3 RIMKLB RNF145 RNF217 RNF4 ROCK1 ROCK2 RP1 RPGR RSBN1L RTN4 SAMD12 SARAF SASH1 SAT1 SCAF11 SCARB1 SDCBP SEC24B SELENOW SEM1 SEPTIN10 SEPTIN7 SERF2 SERPINH1 SESN3 SETX SFMBT2 SH3BGRL2 SH3KBP1 SH3RF3 SHE SIK2 SIK3 SLC22A23 SLC25A32 SLC25A37 SLC26A3 SLC2A3 SLC38A2 SLC39A14 SLC7A1 SLCO2A1 SMAD1 SMAD2 SMAD9 SMARCA2 SMCHD1 SMG1 SNAP23 SNX13 SNX25 SNX3 SOCS5 SOD1 SORBS1 SOS1 SPARC SPATS2L SPEN SPIDR SPRY1 SPTAN1 SRGN SRPK2 SSH1 ST13 ST6GAL1 ST6GALNAC3 ST7 STAG1 STARD13 STAT3 STEAP1B STIP1 STK3 STK38L STOM SUGT1 SUSD6 SUZ12 SWAP70 SYNE2 TACC1 TANC1 TASOR TASOR2 TBC1D15 TBC1D5 TCAF2 TCEAL9 TCF4 TEK TENT4A TENT4B TFPI TGFBR2 TGFBR3 TIAM1 TIMP1 TIMP3 TJP1 TLE4 TLE5 TMBIM6 TMCC3 TMEM131 TMEM184B TMEM243 TMEM255B TMEM87B TMTC1 TMTC2 TNFAIP3 TNFRSF10B TOP1 TPM4 TPST2 TPTEP2-CSNK1E TSC22D1 TSHZ1 TTBK2 TTLL5 TULP4 TXNIP TXNRD1 UACA UBA6 UBC UBE2B UBE2D3 UBE2H UBQLN1 UBR1 UBR2 UBR5 UGCG USP13 USP34 USPL1 UTRN UVRAG VAPA VAV3 VMP1 VWF WAC WDFY1 WNK1 WWP1 WWTR1 XPO1 XPO5 XRN2 YBX3 YES1 YPEL2 YTHDC1 YWHAG YY1 ZBTB1 ZC3HAV1 ZCCHC2 ZDHHC14 ZEB1 ZFAND3 ZFP36L1 ZFYVE28 ZMYM2 ZMYM4 ZNF160 ZNF638 ZNF800 ZNF83
Column: ACEL-25-e70288-s001.xlsx-Middle_vs_Young_down_DEG-EDC_VWF

Genes (397): AAK1 ABCD4 ABCG1 ABHD3 ACER2 ACTN4 ADAM9 ADAMTS1 ADAMTS6 ADD1 ADIPOR2 AEBP2 AFF1 AHCTF1 AHCYL2 AKAP12 AKAP13 AKT3 ALCAM AMBRA1 ANGPT2 ANKRD10 ANKRD12 ANO2 AOPEP APOE APOO APP ARHGAP17 ARHGAP26 ARHGAP5 ARHGEF12 ARHGEF28 ARHGEF7 ARID5B ARMC9 ASAP1 ATN1 ATP13A3 ATP1A1 ATP2A2 BACE2 BAG3 BAIAP2L1 BANP BCR BMP6 BRD4 C17orf67 CADPS2 CAMK2D CAMTA1 CAP2 CAPZA2 CCN2 CCNY CCT4 CD55 CD93 CDK17 CDK19 CEBPD CERS6 CERT1 CHCHD3 CHIC2 CHORDC1 CHSY1 CLIC2 CLK1 CMIP CNKSR3 CNOT6L CNST CNTNAP3B CPNE8 CRADD CREBRF CRIM1 CSMD1 CTTNBP2NL CWF19L2 DENND11 DEPP1 DHFR DIAPH1 DIP2B DIPK2B DNAJB1 DNAJB6 DOCK1 DOCK4 DOCK9 DUSP1 DYRK1A EDEM3 EEF2 EFNB2 EHD2 ELF2 EPAS1 EPS8 FAM107A FBLIM1 FCHO2 FGFR1 FKBP5 FMNL2 FNDC3B FOSL2 FOXN3 FXR1 G3BP1 GAB1 GABPB1 GALNT15 GAPDH GARRE1 GASK1B GBP2 GJA1 GMDS GOLPH3 GPBP1 GPX3 GRB10 GRK5 HBB HBP1 HERC2 HERC4 HIF1A HIPK3 HIVEP1 HIVEP2 HNRNPU HPRT1 HSD17B12 HSPA1A HSPA1B HSPA4 HSPA4L HSPA9 HSPB1 HSPE1-MOB4 HSPH1 IFITM2 IGFBP3 IKBKB IL4R IL6ST INO80D INSR IQCJ-SCHIP1 IRAK3 ITGA5 ITGAV ITGB1 ITPRID2 ITPRIP ITSN2 JADE1 JUNB JUND KANSL1 KAT6A KCNJ2 KDM4C KHDRBS1 KLF6 KLF9 KLHL24 KTN1 LAMP1 LIMCH1 LINGO1 LPP LRCH1 LRRC32 LRRC37A3 LRRC8A LTBP1 LYST MACF1 MAGI1 MAMDC2 MAN1A1 MARK3 MAST4 MBNL1 MCL1 MCTP1 MED13L MERTK MET MFAP3 MFHAS1 MGAT4A MIB1 MKLN1 MLLT10 MPDZ MRPS6 MRTFA MRTFB MSI2 MSN MT-ATP6 MT-CO1 MT-CO2 MT-CO3 MT-CYB MT-ND1 MT-ND2 MT-ND3 MT-ND4 MT-ND4L MT-ND5 MTCH1 MTURN MTUS1 MYH9 MYO1E NAA16 NAA50 NBEAL1 NCKAP1 NEDD4 NEDD4L NEDD9 NFAT5 NFATC3 NFIB NKAIN2 NNMT NPAS2 NPEPPS NR4A1 NT5C2 NUCB1 NUFIP2 NXN OOEP OSBPL1A OSMR P4HA1 PAFAH1B2 PAPSS2 PARVB PCBP1 PDE10A PDE4D PDS5A PDS5B PDZD2 PECAM1 PHF10 PICALM PIK3C2A PIK3CA PITPNB PLCG2 PLEKHA7 PLEKHG1 PLOD2 PLPP1 PLSCR4 PLXNA2 PPP2CB PRKAR1A PRKD1 PRRC2C PSAP PTBP3 PTGES3 PTMS PTPN12 PTPRJ PTPRM QKI RALGAPA2 RAPGEF2 RAPGEF4 RASGEF1B RELCH RESF1 RFX3 RHOB RIN2 RIPOR2 RNF145 RNF217 RPGR RTN4 S1PR1 SARAF SASH1 SAT1 SDCBP SEC14L1 SEPTIN11 SEPTIN7 SERPINH1 SESN3 SESTD1 SIK3 SKI SKIL SLC26A3 SLC27A6 SLC38A2 SLC39A14 SLC45A4 SLCO2A1 SMARCC1 SNAP23 SNTG2 SNX25 SNX9 SORBS1 SPARC SPEN SRPK1 SSH1 ST13 ST6GAL1 ST6GALNAC3 ST7 STAG1 STAT3 STEAP1B STIP1 STK24 STOM SUGT1 SUN2 SUZ12 SWAP70 SYNE2 SYNPO TACC1 TAGLN TANC1 TASOR TASOR2 TBC1D5 TCEAL9 TCF4 TFPI TGFBR3 THBS1 TIMP1 TIMP2 TJP1 TLE5 TMED10 TMEM135 TMEM184B TMEM255B TMTC1 TMTC2 TNRC6B TPTEP2-CSNK1E TSC22D3 TSHZ1 TSPAN14 TULP4 TXNRD1 UBC UBE2D3 UBE2H UBR4 UBR5 UGCG UHRF2 UVRAG VMP1 WAC WDFY3 WDR26 WNK1 WNT2B WWP1 WWTR1 XPO5 YBX3 YPEL2 ZC3HAV1 ZDHHC14 ZEB1 ZFAND3 ZFAND5 ZFP36 ZFP36L1 ZFP36L2 ZNF83 ZNF90
Column: ACEL-25-e70288-s001.xlsx-Middle_vs_Young_down_DEG-EDC_CLDN5

Genes (203): ABCA4 ABHD3 AGFG2 AKAP12 AMBRA1 ANGPT2 AOPEP APOC1 APOE APOO APP ARHGEF12 ARRDC2 ATF6 ATP11C B3GNT5 BACE2 BAIAP2L1 BCL2L11 BLTP1 BMERB1 C11orf96 C1orf21 CABLES1 CAMK2D CATSPERB CCN1 CCN2 CCNG2 CEBPD CEMIP2 CERT1 CHCHD3 CLDN5 CLIP2 CNST CNTNAP3B COBLL1 COL19A1 DHFR DIAPH2 DIPK2B DNAJB6 DOCK4 DOCK9 DUSP1 EDNRB EFEMP1 EFNA5 EXOC6 FBXL7 FMNL2 FOCAD FOXP2 FXR1 GAB1 GABARAPL1 GLIS3 GNAS GPM6A GRAPL HBB HIVEP2 HLA-E HMBOX1 HSD17B12 HSPA1B HSPB1 IL6ST ILRUN INO80D ITGB8 ITPRID2 ITPRIP JUP KAT6A KBTBD11 KDM7A KLF6 KLRD1 KMT2E KTN1 LIMS1 LINGO1 LRP4 LRRC1 LTBP1 MAFF MAN1A1 MBNL1 MED13L MIB1 MID1 MKLN1 MMP16 MMRN1 MPDZ MPP7 MRPS6 MRTFA MRTFB MT-ATP6 MT-CO1 MT-CO2 MT-CO3 MT-CYB MT-ND1 MT-ND2 MT-ND3 MT-ND4 MT-ND4L MT-ND5 MYCBP2 NADK2 NEO1 NFATC1 NFIB NFKBIA NHSL1 NPEPPS NR2F2 NRG3 NRXN3 NTN4 OOEP PARD6G PDE4B PDE4D PDE7B PELI2 PKHD1L1 PLCG2 PLEKHA7 PLSCR4 PPFIBP1 PRKAR1A PRRG4 PRXL2A PTMS PTPRE QKI RASGEF1B REL RELCH RELN RESF1 RHOJ RNF24 RO60 RPGR SASH1 SDCBP SEMA3A SEMA6A SEPTIN10 SEPTIN11 SEPTIN7 SEPTIN9 SESN3 SGIP1 SH3BGRL2 SLC22A23 SLC26A3 SLC38A2 SNCA SNCAIP SNTG2 SNX25 SOCS5 SOX4 SPTBN1 STARD7 STK32B STOM TANC2 TASOR TASOR2 TBC1D15 TBC1D8 TC2N TCF4 TFPI TGFB2 TGFBR3 TIMP3 TJP1 TLE5 TLL1 TMSB10 TMTC1 TPTEP2-CSNK1E TULP4 TXNRD1 USP13 USP31 USP33 VAV3 WWTR1 XPO5 ZDHHC17 ZFAND3 ZFP36L1 ZNF90
Column: ACEL-25-e70288-s001.xlsx-Middle_vs_Young_down_DEG-EDC_TFF3

Genes (394): AASS ACTB ACTN1 ADAM17 ADAM9 ADAMTS1 AEBP2 AFF4 AHI1 AKT3 ALDH7A1 AMBRA1 ANKRD10 ANKRD12 ANKRD44 ANXA5 AOPEP APOC1 APOE APOO ARHGAP10 ARHGEF7 ARID5B ARIH1 ARNT ARPC2 ATF6 ATP10D ATP11B ATP13A3 ATP1B3 ATP5F1E ATP5MG B2M B4GALT1 BACE2 BACH2 BAG2 BAIAP2L1 BCL6 BEX3 BMERB1 BMPR1A BSDC1 BTAF1 C11orf96 C1R C1S CACUL1 CALD1 CAPZB CARMIL1 CBLB CCDC146 CCN1 CCN5 CCNI CCNL1 CEBPB CEBPD CELF2 CERT1 CFD CHCHD2 CHCHD3 CHD1 CHRM3 CHSY1 CLIC4 CLIP1 CNN1 CNN3 COL4A1 COL4A2 COL4A5 CPE CRISPLD2 CRY1 CSRP1 CST3 CUX1 CYP11A1 DAAM1 DAPK3 DCLK2 DDAH1 DDIT4 DENND4A DENND5A DGKD DHFR DLGAP1 DMD DNAJB6 DOP1A DUSP1 DUSP16 DYM DYRK1A ELL2 ELOVL5 ENO1 ENOX1 EPS8 ESYT2 ETNK1 ETV6 EVI5 FBH1 FBXO34 FBXO42 FDX1 FER FLNA FN1 FNBP1 FNDC3B FOSL2 FOXK2 FSTL1 FTH1 FXR1 GABARAPL1 GALNT17 GAPDH GATA6 GBE1 GLCCI1 GLUL GNAS GOLPH3 GRAMD2B GRK5 GSTA1 H2AC6 HBB HIF1A HIPK2 HIPK3 HIVEP2 HLA-A HLA-B HSD17B12 HSD3B2 HSP90AA1 HSPA1B HSPA4 HSPA9 IFRD1 IGFBP4 IGFBP7 IL6ST ILRUN INO80D INPP5A INSR INTS6 IRS1 ITPR1 JAM3 JUND KAT6A KATNBL1 KDM4C KIAA0232 KLF6 KLF9 KMT2C KTN1 LAMB1 LINGO1 LONRF1 LONRF2 LPIN1 LPP LRP4 LRRC37A3 MACF1 MACROD2 MAMDC2 MAP4K3 MAPK1IP1L MAPK6 MARCHF6 MARK3 MBNL1 MBNL2 MCAM MCC MCU MECOM MED13 MED13L MEIS1 MGP MIB1 MICAL2 MID1 MINDY2 MITF MKLN1 MORF4L2 MPDZ MRTFA MRTFB MSRB3 MT-ATP6 MT-CO1 MT-CO2 MT-CO3 MT-CYB MT-ND1 MT-ND2 MT-ND3 MT-ND4 MT-ND5 MT2A MYH9 MYL12A MYL12B MYL6 MYL9 MYO1E MYOF NAMPT NBEAL1 NCKAP1 NID1 NLGN1 NPEPPS NR4A1 NR4A3 NUP153 NUP98 NXN OOEP OSBPL9 OSMR OXSR1 P4HA1 PABIR3 PABPC1 PALLD PAPSS2 PARD3B PARVA PDE10A PDGFD PDLIM3 PDLIM5 PDS5B PDXDC1 PEBP1 PHF20 PIAS1 PIK3CA PITPNB PLCG2 PLEKHA7 PLOD2 PNRC1 PODN PPP2R2A PRKAR1A PRKD1 PRKG1 PRP4K PRPS2 PSME4 PTPN14 PTPRK PWWP3B QKI RAB1A RAB31 RAD51B RALGAPA1 RAP1B RASAL2 RASGEF1B RB1CC1 RBP1 RERG RESF1 REV3L RHEB RHOA RHOQ RLF RNF145 RNF19A ROCK2 S100A13 S100A6 SAMD4A SAMHD1 SARAF SAT1 SEPTIN11 SEPTIN7 SERF2 SESN1 SETBP1 SF1 SH3PXD2B SIK2 SIK3 SIRAL2 SLC12A2 SLC26A3 SLC38A2 SLC7A2 SLC7A8 SLMAP SMARCA1 SMC5 SMG1 SNAP23 SNX25 SORBS1 SPAG9 SPATA6 SQSTM1 SRGAP1 ST13 ST7 STAR STAT3 STIM1 STK38 STRN3 STX12 STXBP4 SUB1 SUZ12 TACC1 TAFA2 TAGLN TAOK1 TASOR TASOR2 TCEAL9 TENT5A TGFBR3 TIMP1 TIPARP TMEM135 TMEM165 TMOD1 TMSB10 TMTC1 TOP1 TPM1 TPM4 TRAF5 TRIO TSC22D2 TULP4 TXNIP TXNRD1 UBAP1 UBB UBC UBE2B UBE2D3 UBE2G2 UBE2H UBR4 UBR5 USP32 USP53 VAPA VCL VMP1 WASHC1 WIPF3 WNK3 WSB1 XPO5 YBX3 YTHDC1 ZBTB16 ZFAND3 ZFAND5 ZFC3H1 ZFP36 ZFP36L1 ZMYM2 ZMYM4 ZNF331 ZNF451 ZNF516 ZNF90 ZRANB1
Column: ACEL-25-e70288-s001.xlsx-Middle_vs_Young_down_DEG-SMC_TAGLN

Genes (89): AMBRA1 AOPEP APOC1 APOE APOO BACH2 BAIAP2L1 BEND7 C11orf96 CERT1 CHCHD3 CSMD1 DHFR DOP1A DYM EMX2 EYA4 FGD4 GAPDH GPHN GPX3 GRB7 H2AC6 HBB HSD17B12 IGF2BP2 IL6R ILRUN INO80D KIAA1217 KLF6 LINGO1 LRP4 LRRC37A3 MACROD2 MAP3K21 MAP7 MECOM MRTFA MRTFB MT-ATP6 MT-ATP8 MT-CO1 MT-CO2 MT-CO3 MT-CYB MT-ND1 MT-ND2 MT-ND3 MT-ND4 MT-ND4L MT-ND5 MYOF NPAS2 OOEP PAK3 PAX8 PLCG2 PPDPF PTP4A1 PWWP3B RASGEF1B RBAK-RBAKDN RDH13 RESF1 RO60 SBDS SEPTIN10 SEPTIN7 SEPTIN9 SLC26A3 SLC27A6 SLC30A10 SLC47A1 ST7 STEAP1B TACC2 TAFA2 TASOR TASOR2 TLE5 TPI1 TPTEP2-CSNK1E TXNRD1 VEGFA WAC XPO5 ZFP36L1 ZNF90
Column: ACEL-25-e70288-s001.xlsx-Middle_vs_Young_down_DEG-EpiC_IGFBP6

Genes (117): ABHD3 ADAM10 AMBRA1 ANKRD44 AOAH AOPEP APOC1 APOE APOO ARAP2 ARHGAP15 ATF7IP ATM ATP8A1 B2M BAIAP2L1 BTG1 CAMK4 CBLB CD69 CD96 CDC42SE2 CELF2 CEMIP2 CERT1 CHORDC1 CLEC2D CNOT6L CXCR4 CYTH1 CYTIP DHFR DNAJB6 EML4 EPB41 ETS1 FDX1 FOXP1 FYN GAPDH GPBP1 H2AC6 HIVEP2 HSPA1B IFI16 IFNGR1 IL18R1 IL7R INO80D IQGAP2 ITK LEPROTL1 LINGO1 LRRC37A3 MBNL1 MRPS6 MRTFA MT-ATP6 MT-CO1 MT-CO2 MT-CO3 MT-CYB MT-ND1 MT-ND2 MT-ND3 MT-ND4 MT-ND4L MT-ND5 MYBL1 NIBAN1 OOEP PARP8 PDE3B PDE4D PIP4K2A PLCG2 PPP1R16B PPP2R5C PRDM1 PRKCB PRRC2C PTPRC RAP1B RASGEF1B RELCH RESF1 SAMSN1 SARAF SDCBP SEPTIN6 SEPTIN7 SEPTIN9 SLC26A3 SLC38A1 SLC4A7 SLFN12L SMAP2 SMCHD1 SORL1 STAT4 STIP1 STK38 STK4 SYTL3 TASOR TASOR2 TIMP1 TLE5 TMEM71 TXK TXNIP TXNRD1 XPO5 ZC3HAV1 ZFP36L2 ZNF831 ZNF90
Column: ACEL-25-e70288-s001.xlsx-Middle_vs_Young_down_DEG-T_CD2

Paper: PMC12740089 (part 5 of 10)
